Paper: PMC6175982
Gene lists read by software from the paper's tables and supplementary files (Rummagene). Names were converted to human gene symbols, whatever the organism studied; row order is not kept.

Column: Table_2.docx-0-Mild_CF; fimmu-09-02256.nxml--Gene; Table_3.docx-0-Unnamed_0
Caption: The target surfactant protein genes, SFTPA1, SFTPA**2**  Click here for additional data file
Genes (5): SFTPA1, SFTPA2, SFTPB, SFTPC, SFTPD
